Paper: PMC11497378
Source: Rummagene, which extracts columns of genes from supplementary tables. Genes are given as human symbols even where the study used another organism, and not in the table's order.

Column: mmc1.docx-2-Antibody
Genes (12): VDAC2 GPX4 HMOX1 SAT1 DDX5 SLC7A11 FMR1 CP METTL3 TFRC GAPDH ACSL4
